Paper: PMC10011423 (part 5 of 7)
Gene lists read by software from the paper's tables and supplementary files (Rummagene). Names were converted to human gene symbols, whatever the organism studied; row order is not kept.

Column: 42003_2023_4623_MOESM5_ESM.xlsx-Maternal_CD8_Activated_T_Cells-Gene
Caption: cell type against that gene’s average expression in all other cell types (Supplementary Data **2**)  Supplementary Data 2
Genes (1082): AAK1, ABHD17A, ABI1, ABI3, ABLIM1, ACAP1, ACTB, ACTR2, ADA, ADAM8, ADAR, ADGRE5, ADSS2, AGO2, AGPAT4, AKAP13, AKAP17A, AKIRIN1, AKIRIN2, AKNA, ALDOA, ALG13, ALKBH5, AMD1, ANAPC11, ANKHD1, ANKRD12, ANKRD44, ANXA2R, ANXA5, AOAH, AP2M1, AP2S1, APBB1IP, APMAP, APOBEC3C, APOBEC3G, APOL3, APOL6, APRT, AQP3, ARAP2, AREG, ARF5, ARF6, ARHGAP15, ARHGAP30, ARHGAP4, ARHGAP45, ARHGAP9, ARHGDIA, ARHGDIB, ARHGEF1, ARHGEF3, ARID4B, ARID5A, ARIH1, ARIH2, ARL4A, ARL4C, ARL6IP1, ARL6IP4, ARPC2, ARPC3, ARPC4, ARPC5, ARPC5L, ARPP19, ARRB2, ARRDC2, ASXL1, ATG2A, ATP1A1, ATP1B3, ATP2A3, ATP2B1, ATP5F1A, ATP5F1C, ATP5F1D, ATP5IF1, ATP5MC3, ATP5MF, ATP5PB, ATP5PF, ATP6V1B2, ATP8A1, ATXN1, ATXN7, AUTS2, B2M, B3GNT2, B4GALT1, BACC1, BAG1, BAK1, BAZ1A, BBLN, BCAS2, BCL11B, BCL2L11, BCL7B, BCL9L, BEST1, BHLHE40, BICDL1, BIN1, BIN2, BIRC2, BIRC3, BLOC1S1, BOLA2, BOLA2B, BRAF, BRD2, BRD9, BST2, BTF3, BTG1, BTG3, BTN3A1, BTN3A2, BTN3A3, BUB3, BZW1, C12orf57, C12orf75, C16orf54, C1orf21, C1orf56, C6orf62, C9orf78, CALM1, CAMK4, CAMLG, CAPN2, CAPZA1, CARHSP1, CASP4, CASP8, CAST, CBFB, CBLB, CBX6, CCDC107, CCDC167, CCDC85B, CCDC88C, CCL20, CCL4, CCL5, CCND2, CCND3, CCNH, CCNL1, CCR7, CCSER2, CCT5, CCT8, CCZ1, CD2, CD247, CD27, CD28, CD37, CD3D, CD3E, CD3G, CD44, CD47, CD48, CD5, CD52, CD53, CD55, CD6, CD8A, CD8B, CD96, CD99, CDC42, CDC42EP3, CDC42SE1, CDC42SE2, CDK13, CDK17, CDK2AP2, CDKN1B, CDV3, CELF2, CEMIP2, CERK, CFL1, CFLAR, CGGBP1, CHCHD10, CHD1, CHD2, CHIC2, CHMP1B, CHP1, CHRAC1, CHST11, CHST12, CIB1, CKAP2, CKS1B, CKS2, CLDND1, CLEC2B, CLEC2D, CLK1, CLTB, CMC1, CMC2, CMPK1, CNN2, CNOT6L, COMMD6, COPA, COPE, CORO1A, CORO7, COTL1, COX17, COX5A, COX6A1, COX6B1, COX6C, CRELD2, CREM, CRYBG1, CSKMT, CSNK1A1, CSNK1D, CSNK1G2, CSRNP1, CST7, CUL3, CXCR3, CXCR4, CYCS, CYFIP2, CYLD, CYRIB, CYTH1, CYTIP, DAZAP2, DBF4, DBNL, DCTN3, DDIT4, DDX21, DDX24, DDX39A, DDX3X, DDX5, DDX6, DEDD2, DEF6, DENND2D, DENND4A, DHX36, DIAPH1, DIP2A, DNAJA1, DNAJB6, DNAJC1, DNAJC9, DNTTIP2, DOCK10, DOCK8, DOK2, DPP7, DR1, DUSP10, DUSP4, DUSP5, DUT, DYNC1H1, EBP, EDF1, EEIG1, EFHD2, EGLN2, EHD1, EIF1AX, EIF2S2, EIF2S3, EIF3A, EIF3F, EIF3I, EIF3J, EIF4A3, EIF4B, EIF4G2, EIF5, ELF1, ELL2, ELOC, ELOVL5, EMB, EMC10, EMD, EML4, ENC1, ENSA, EPB41, EPC1, EPS15, ERN1, ERO1B, ETS1, EVI2A, EVI2B, EVL, EXOSC6, FAM107B, FAM133B, FAM174C, FAM177A1, FAM50A, FBL, FBXL3, FBXO11, FBXO34, FCMR, FCRL6, FERMT3, FGFBP2, FGFR1OP2, FKBP11, FKBP5, FLNA, FLT3LG, FMNL1, FNBP1, FNBP4, FOSB, FOSL2, FOXN3, FYB1, FYN, G3BP1, G3BP2, GABARAPL1, GADD45GIP1, GALM, GBP1, GBP2, GBP4, GBP5, GCC2, GCH1, GCLM, GDI2, GGA2, GIMAP7, GLCCI1, GLS, GLTP, GLUD1, GMFG, GNA13, GNAI3, GNAS, GNB2, GNG2, GNG5, GOLPH3, GPBP1, GPCPD1, GPR132, GPR171, GPR65, GPSM3, GPX4, GRAP2, GRK6, GSPT1, GSTK1, GTF3C1, GTPBP1, GUK1, GYG1, GZMH, GZMK, GZMM, H1-10, H2AX, H4C3, HAUS3, HCLS1, HCST, HECA, HELZ2, HERPUD2, HGSNAT, HINT1, HIPK1, HLA-A, HLA-B, HLA-C, HLA-E, HLA-F, HMGB2, HMGN1, HMGN2, HNRNPA0, HNRNPA2B1, HNRNPF, HNRNPH1, HNRNPL, HNRNPLL, HNRNPM, HNRNPUL1, HOPX, HSPA5, HSPA9, HSPH1, HYCC2, ICAM3, ID2, IDI1, IDS, IFI27L2, IFI6, IFITM1, IFNG, IFRD1, IFT25, IGFLR1, IKZF1, IKZF3, IL10RA, IL12RB1, IL21R, IL27RA, IL32, IL4R, IL7R, ILKAP, IMP3, INPP4A, INPP5D, INTS6, IQGAP1, ISCA1, ISG20L2, ITGA4, ITGAL, ITGB1BP1, ITGB2, ITGB7, ITK, ITM2A, ITM2B, ITM2C, ITPR1, ITPRIP, ITSN2, IVNS1ABP, JAK1, JMJD1C, JMJD6, JMY, JOSD1, JPT1, JUND, KANSL1, KAT6A, KCNAB2, KCTD20, KDM2A, KDM2B, KDM6B, KIF5B, KLF13, KLF2, KLF3, KLRB1, KLRD1, KLRG1, KLRK1, KMT2A, KMT2E, KPNA2, KPNB1, KRAS, KRT10, KTN1, LAG3, LAGE3, LAIR2, LAT, LBH, LCK, LCP1, LDHA, LEPROTL1, LITAF, LMNB1, LPCAT1, LPXN, LRRFIP1, LSM14A, LSM3, LSM7, LSM8, LSP1, LTB, LYAR, LYSMD2, LYST, MAF1, MAP1LC3A, MAP1LC3B, MAP2K3, MAP3K2, MAP7D1, MAPK1, MAPK1IP1L, MAPKAPK2, MAPRE2, MARCHF6, MARK3, MAT2A, MATK, MAZ, MBNL1, MBP, MCL1, MCUB, MDH1, MDH2, MECP2, METRNL, METTL15, METTL9, MFNG, MGAT2, MGAT4A, MIB2, MIDEAS, MIDN, MIER1, MKRN1, MLLT6, MOB1A, MORF4L2, MRPL11, MRPL41, MRPL52, MRPS24, MSL2, MSL3, MSN, MT-CO2, MT-ND2, MT-ND5, MT1F, MTDH, MTFP1, MTHFD2, MVD, MXD4, MYADM, MYCBP2, MYH9, MYL12A, MYL12B, MYO1F, MYO1G, MZT2A, MZT2B, N4BP1, NARF, NBL1, NCOR1, NCOR2, NCR3, NDFIP1, NDUFA11, NDUFA12, NDUFA13, NDUFA2, NDUFA3, NDUFAB1, NDUFAF8, NDUFB10, NDUFB11, NDUFB3, NDUFB7, NDUFB9, NDUFC2, NDUFS5, NDUFS6, NEDD8, NFATC1, NFATC2, NFKB1, NFKB2, NFKBIB, NHERF1, NHP2, NIBAN1, NICOL1, NIPA2, NKG7, NKTR, NLRC5, NONO, NOP53, NOP56, NOP58, NR4A2, NR4A3, NSD3, NSMCE3, NT5C3A, NUCKS1, NUP210, NUP98, NUTF2, NXT1, OASL, OCIAD2, ODC1, ODF2L, OFD1, OGA, OPTN, ORAI1, ORAI2, OSBPL8, OTULIN, OTULINL, P2RY10, P2RY8, P4HB, PAFAH1B1, PAIP2, PAK2, PANK2, PARK7, PARP8, PAXX, PBX4, PBXIP1, PCBP1, PCED1B, PCGF5, PCSK7, PDCD1, PDCD2, PDCD4, PDE3B, PDE4B, PDE4D, PDE7A, PDIA3, PDIA6, PET100, PFKFB3, PGK1, PHF1, PHF20, PHF20L1, PIK3IP1, PIK3R1, PILRB, PIM1, PIM3, PIP4K2A, PITHD1, PITPNC1, PKM, PLAAT4, PLEKHA2, PLEKHA3, PLEKHB2, PLEKHF1, PLEKHO1, PLK3, PMAIP1, PNISR, PNKP, PNRC1, POLG, POLR2A, POLR3E, POMP, PPDPF, PPIA, PPM1A, PPM1B, PPM1G, PPP1CB, PPP1CC, PPP1R16B, PPP1R18, PPP1R2, PPP2CA, PPP2R5A, PPP2R5C, PPP3CC, PPP4R3A, PRDX5, PRDX6, PRELID3B, PREX1, PRF1, PRKAR2A, PRKCB, PRKCH, PRKX, PRNP, PRPF38B, PRR7, PRRC2C, PRXL2C, PSIP1, PSMA2, PSMA6, PSMA7, PSMB10, PSMB2, PSMB3, PSMB8, PSMB9, PSMC5, PSMD8, PSME2, PSME4, PSTPIP1, PTBP1, PTGER4, PTP4A2, PTPN2, PTPN22, PTPN4, PTPN7, PTPRC, PTTG1, PYHIN1, RAB21, RAB22A, RAB27A, RAB29, RAB35, RAB5IF, RAB8B, RABGAP1L, RABIF, RAC2, RAF1, RALGAPA1, RALGDS, RALY, RANBP2, RAP1A, RAP1B, RAP2B, RAP2C, RARA, RASA2, RASA3, RASAL3, RASGRP1, RASGRP2, RASSF3, RASSF5, RBL2, RBM14, RBM17, RBM25, RBM38, RBM39, RBM4, RBM8A, RCAN3, REL, RELA, RELB, RELL1, REX1BD, RFTN1, RFX1, RHBDD2, RHBDF2, RHOF, RHOG, RHOH, RIC8A, RIPOR2, RMND5A, RNF10, RNF11, RNF115, RNF125, RNF126, RNF138, RNF139, RNF145, RNF149, RNF166, RNF168, RNF19A, RNF213, RNPEPL1, ROCK1, RORA, RPS27L, RPS6KA3, RSBN1, RSRP1, RUNX3, S100A10, S1PR4, S1PR5, SAFB2, SAMD3, SAMSN1, SAP18, SARAF, SATB1, SC5D, SCAF11, SCAND1, SCML4, SEC61G, SELENOH, SELENOK, SELL, SELPLG, SEM1, SEMA4D, SEPTIN1, SEPTIN9, SERF2, SET, SF1, SF3A2, SF3B1, SFI1, SH2D2A, SH3GLB1, SH3KBP1, SHFL, SIAH2, SIGIRR, SIK3, SIPA1, SIRAL2, SIRT2, SIRT7, SKAP1, SKI, SKIL, SKP1, SLA, SLA2, SLBP, SLC16A3, SLC20A1, SLC2A1, SLC2A3, SLC30A1, SLC35E1, SLC38A1, SLC38A2, SLC39A8, SLC71A1, SLC7A5, SLCO3A1, SLFN5, SLIRP, SLTM, SMAD7, SMAP2, SMARCA5, SMCHD1, SMG1, SNRK, SNRNP200, SNRNP70, SNRPB, SNRPD2, SNRPE, SNRPN, SNU13, SOCS1, SORL1, SP140, SP3, SPATA2L, SPN, SPOCK2, SPON2, SPTAN1, SRGN, SRP72, SRRM2, SRRT, SRSF2, SRSF4, SRSF5, SRSF6, SRSF7, SS18L2, SSBP1, ST13, ST3GAL5, ST6GALNAC6, STARD7, STAT1, STAT3, STAT4, STAT5A, STAT5B, STAU1, STK10, STK17A, STK17B, STK38, STK4, STMN1, STOML2, STRAP, STUB1, STX11, SUN2, SUPT3H, SURF4, SVIP, SYAP1, SYNE1, SYNE2, SYTL1, SYTL2, SYTL3, TAGAP, TAGLN2, TALDO1, TAP1, TAP2, TAPBP, TBC1D10C, TBCA, TBCC, TC2N, TCF7, TENT4B, TENT5C, TERF2IP, TES, TGFB1, THOC7, TIGIT, TIPARP, TKT, TLE3, TLE4, TLE5, TMBIM6, TMC6, TMC8, TMEM120B, TMEM123, TMEM160, TMEM165, TMEM248, TMEM258, TMEM71, TMF1, TMUB1, TMX4, TNFAIP3, TNFRSF14, TNFRSF1B, TNFRSF25, TNFSF14, TNFSF9, TNIP1, TNIP2, TNRC6B, TOB2, TOMM7, TPGS1, TPM3, TPM4, TPRKB, TPST2, TRA2A, TRABD, TRADD, TRAF3IP3, TRAF4, TRAPPC1, TRAT1, TRIM22, TRIR, TSEN54, TSPYL1, TSPYL2, TSTD1, TTC19, TTC39C, TUBA1A, TUBA4A, TUBB, TUBB4B, TUSC2, TXNIP, TXNL4A, UAP1, UBALD2, UBE2B, UBE2D1, UBE2D2, UBE2D3, UBE2G1, UBE2I, UBE2L6, UBE2S, UCP2, UHMK1, UPP1, UQCR10, UQCRC1, UQCRFS1, UQCRQ, USP1, USP11, USP14, USP15, USP36, UXT, VAMP2, VAPA, VASP, VCP, VIM, VOPP1, VPS37B, VPS51, WAC, WAS, WBP11, WDR37, WDR47, WDR74, WIPF1, WNK1, WTAP, YAF2, YPEL5, YTHDC1, YWHAB, YWHAE, YWHAH, YWHAQ, YWHAZ, YY1, ZAP70, ZBP1, ZBTB1, ZBTB35, ZBTB7A, ZC3H12A, ZEB2, ZFAND5, ZFP36L2, ZNF207, ZNF276, ZNF331, ZNF430, ZNF655, ZNF791, ZNF800, ZNHIT1, ZPR1, ZRSR2

Column: 42003_2023_4623_MOESM5_ESM.xlsx-Maternal_FCGR3A_Monocytes-Gene
Caption: cell type against that gene’s average expression in all other cell types (Supplementary Data **2**)  Supplementary Data 2
Genes (651): A1BG, ABHD12, ABI1, ABI3, ABL2, ACOT13, ACP5, ACSL1, ACTR2, ADA, ADA2, ADAP2, ADGRE2, ADIRF, ADISSP, AGPAT2, AGTRAP, AIF1, AKR1A1, AKR1B1, ALCAM, ALDH1A1, ALDH2, ALOX5, ALOX5AP, ANXA2, ANXA5, AOAH, AP1S2, AP2S1, APBB1IP, APH1B, APIP, APOBEC3A, APOC1, APOC2, APOE, APP, APRT, AQP9, ARHGAP24, ARID3A, ARL6IP1, ARL6IP5, ARL8B, ARPC1B, ARRB2, ASAH1, ASGR1, ATF5, ATG3, ATOX1, ATP1A1, ATP5MC1, ATP5MK, ATP5PB, ATP5PD, ATP5PO, ATP6AP2, ATP6V0B, ATP6V0C, ATP6V0D1, ATP6V0E1, ATP6V1F, AXL, BAX, BBLN, BCAP31, BCL2A1, BHLHE40, BID, BLOC1S1, BLOC1S2, BLVRA, BRI3, BRK1, BTK, C19orf38, C1QA, C1QB, C1QC, C1orf162, C1orf54, C3, C3AR1, C5AR1, CALHM6, CANX, CAPG, CAPNS1, CASP1, CCDC88A, CCL18, CCL3, CCL3L1, CCL4L2, CCN2, CCRL2, CD14, CD164, CD300A, CD300C, CD300LF, CD302, CD33, CD36, CD37, CD4, CD53, CD58, CD63, CD68, CD72, CD74, CD81, CD83, CD84, CD86, CD9, CDKN1A, CEBPB, CENPX, CFLAR, CFP, CHCHD10, CHMP1B, CHMP4B, CIAO2A, CIITA, CIMAP1B, CISD2, CKLF, CLEC10A, CLEC12A, CLEC4A, CLEC7A, CLIC1, CLIC3, CLN8, CNPY3, COMMD6, COMMD9, COPE, COPS9, CORO1B, CORO1C, COX5B, COXFA4L3, CPM, CPVL, CREBL2, CREG1, CSF1R, CST3, CSTA, CSTB, CTSA, CTSB, CTSC, CTSD, CTSH, CTSS, CTSZ, CXCL16, CXCL3, CXCL8, CYB5R4, CYBA, CYBB, CYRIA, CYRIB, DAZAP2, DBI, DBNL, DDAH2, DHRS7, DNASE2, DNPH1, DOCK2, DOK2, DPEP2, DPP7, DRAM1, DRAM2, DSE, DSTN, DUSP10, DUSP23, EFHD2, EHD1, EIF4E, EMC3, EMP3, EPSTI1, ERCC1, EREG, ETV6, EVI2A, EVI2B, EZR, FABP3, FABP5, FAH, FBP1, FCER1G, FCGR1A, FCGR2A, FCGR3A, FCGRT, FCN1, FERMT3, FGL2, FGR, FNIP2, FOLR2, FOSB, FPR1, FPR3, FTL, FUOM, FXYD5, FYB1, G0S2, GABARAP, GAL3ST4, GALM, GAPT, GCA, GCH1, GCHFR, GGA1, GIMAP2, GIMAP4, GK, GLA, GLIPR1, GLIPR2, GLRX, GLUL, GNA13, GNA15, GNAI2, GNB2, GNB4, GNG10, GNG5, GPC3, GPNMB, GPR34, GPR65, GPR84, GPSM3, GPX4, GRB2, GRINA, GRN, GSN, GSTO1, GTF3C6, GUSB, H1-2, H2AC19, HAMP, HAUS4, HAVCR2, HBEGF, HCK, HCLS1, HERPUD1, HES4, HIF1A, HIGD2A, HLA-DMA, HLA-DMB, HLA-DOA, HLA-DPA1, HLA-DPB1, HLA-DQA1, HLA-DQB1, HLA-DRA, HLA-DRB1, HLA-DRB5, HLA-F, HM13, HMOX1, HNMT, HSBP1, HSD17B11, HSD17B14, HSD3B7, HSP90B1, HSPA1A, HVCN1, ICAM1, ID1, ID2, IER3, IFI27L2, IFI30, IFI44, IFIT2, IFIT3, IFITM3, IFNGR1, IFNGR2, IGFLR1, IGSF6, IL10RA, IL18, IL1RN, IL4I1, INSIG1, IRF2BP2, IRF7, IRF8, ITGAX, ITGB2, ITM2C, JAML, JPT1, KCNAB2, KCNMB1, KDM6B, KLF4, KYNU, LACTB, LAIR1, LAMP2, LAMTOR1, LAMTOR2, LAMTOR4, LAP3, LAPTM5, LAT2, LCP2, LDLRAD4, LGALS1, LGALS2, LGALS3, LGALS9, LGMN, LHFPL2, LILRA5, LILRB1, LILRB2, LILRB3, LILRB4, LIMS1, LIPA, LPAR6, LPL, LPXN, LRRC25, LSM10, LSP1, LST1, LTA4H, LTAP1, LY86, LY96, LYN, LYSET, LYZ, M6PR, MAFB, MAN2B1, MAP2K3, MAP3K8, MAPKAPK2, MAPKAPK3, MARCHF1, MARCKS, MARCKSL1, MARCO, MCEMP1, ME2, MEF2C, MFSD1, MGAT1, MGAT4A, MGP, MGST1, MID1IP1, MILR1, MNDA, MOB1A, MPEG1, MPP1, MS4A4A, MS4A6A, MS4A7, MSR1, MT-ND4, MTCH2, MTDH, MTHFD2, MTLN, MX1, MX2, MXD1, MYD88, MYL6, MYO1F, MYO9B, NAGA, NAGK, NAMPT, NANS, NCF2, NCF4, NCKAP1L, NDUFS7, NEK6, NFKB1, NFKBID, NFKBIE, NICOL1, NINJ1, NLRP3, NME1, NOP10, NPC2, NPL, NQO2, NR1H3, NR4A1, NR4A2, NR4A3, NUP214, OAS1, OLR1, OSM, OTOA, OXA1L, PAGE4, PAK1, PARVG, PCBP1, PEA15, PEPD, PFDN5, PFKFB3, PGLS, PHACTR1, PHLDA1, PILRA, PIM3, PKM, PLA2G7, PLAUR, PLD3, PLEK, PLEKHO1, PLIN2, PLK3, PLSCR1, PLXDC2, PNRC1, POLD4, POU2F2, PPP1R15B, PPT1, PRAM1, PRDX1, PRR13, PSAP, PSENEN, PTAFR, PTGDS, PTGS1, PTPN2, PTPN6, PYCARD, QPCT, RAB10, RAB13, RAB20, RAB31, RAB32, RAB5C, RAB8A, RALA, RAP1A, RASGEF1B, RASGRP3, RASSF2, RASSF4, RASSF5, RB1, REL, RENBP, RETN, RGS10, RGS19, RGS2, RHOG, RILPL2, RIPK2, RMDN3, RNASE6, RNASEK, RNASET2, RNF13, RNF130, RNF144B, RNF149, RNH1, RPS6KA1, S100A10, S100A11, S100A4, S100A6, SAMHD1, SAMSN1, SAT1, SAT2, SCAMP2, SCARB2, SCIMP, SCP2, SCPEP1, SDCBP, SDS, SDSL, SEC11A, SEC61B, SELENOP, SELPLG, SEMA4A, SERF2, SERP1, SERPINA1, SERPINB1, SETDB2, SGK1, SGK3, SH2B3, SH3BGRL, SH3BGRL3, SIGLEC10, SIGLEC7, SIGLEC9, SIRPA, SKAP2, SLAMF7, SLC11A1, SLC15A3, SLC16A3, SLC2A3, SLC2A6, SLC31A1, SLC31A2, SLC38A6, SLC3A2, SLC43A2, SLC43A3, SLC6A6, SLC7A5, SLC7A7, SLCO2B1, SMCO4, SMIM30, SMS, SNRNP25, SNX10, SNX3, SOAT1, SOD2, SORL1, SPCS3, SPHK1, SPI1, SPN, SPP1, SQOR, SSR3, SSR4, ST14, ST3GAL6, STAC3, STK38L, STX10, STX11, STXBP2, SUMO3, SYK, SYNGR2, TAF12, TAOK3, TAPBP, TBXAS1, TCIRG1, TCN2, TCOF1, TFEC, TFPT, THEMIS2, TIGAR, TIPE2, TLR2, TLR4, TM6SF1, TMBIM4, TMBIM6, TMEM107, TMEM219, TMEM256, TMEM70, TMSB4X, TNF, TNFAIP2, TNFAIP6, TNFRSF14, TNFSF13, TNFSF13B, TNIP1, TNNI2, TPP1, TRAF1, TRAF4, TREM1, TREM2, TSPAN13, TSPO, TTYH3, TUBA1A, TWF2, TXN, TYMP, TYROBP, UBE2D1, UBE2E2, UBE2R2, UPP1, UQCC2, UQCR11, VAMP8, VASP, VMA21, VMO1, VPS29, VSIG4, WAS, XRCC6, YWHAH, ZC3H12A, ZEB2, ZFAND5, ZNF385A, ZNF706, ZYX

Column: 42003_2023_4623_MOESM5_ESM.xlsx-Maternal_Naive_CD4_T_Cells-Gene
Caption: cell type against that gene’s average expression in all other cell types (Supplementary Data **2**)  Supplementary Data 2
Genes (465): ABRACL, ACAP1, ADAM19, ADAR, AKAP13, AKIRIN1, AKNA, ALKBH5, ANKRD12, ANKRD28, ANKRD44, ANXA2R, AP3M2, APOL6, AQP3, ARF6, ARHGAP15, ARHGAP30, ARHGAP45, ARHGAP9, ARHGEF1, ARID4B, ARID5A, ARID5B, ARIH1, ARL4C, ARRDC2, ATP1A1, ATP2B1, ATP5F1A, ATP5F1E, ATXN1, ATXN7, BATF, BAZ1A, BBLN, BCL11B, BCL2, BCL7B, BHLHE40, BICDL1, BRD9, BTN3A2, C16orf54, CALD1, CAMK4, CASP8, CAST, CBFB, CBLB, CBX6, CCDC85B, CCDC88C, CCN1, CCNH, CCR6, CCR7, CCSER2, CD2, CD247, CD28, CD37, CD3D, CD4, CD47, CD48, CD5, CD52, CD53, CD55, CD6, CD69, CD96, CDC14A, CDC42SE2, CDK17, CDKN1B, CDKN2D, CELF2, CERK, CFLAR, CHD1, CHD2, CHRAC1, CIB1, CLEC2B, CLEC2D, CLK1, CMPK1, CNOT6L, COL1A1, COL6A2, COMMD6, COPE, CORO7, COX6C, CRYBG1, CSKMT, CSRNP1, CXCR3, CYFIP2, CYLD, CYTH1, CYTIP, DDX21, DDX3X, DDX5, DDX6, DENND4A, DGKA, DIAPH1, DOCK10, DOK2, EIF2S3, EIF3A, EIF3F, EIF4B, ELF1, ELOVL5, EMB, EML4, EPB41, EPC1, ETFA, ETS1, EVI2A, EVI2B, EVL, FAM107B, FAM177A1, FAS, FBXO34, FCMR, FKBP11, FKBP5, FLNA, FLT3LG, FMNL1, FNBP1, FOSL2, FOXP1, FRMD4B, FUS, FXYD5, FYB1, FYN, G3BP2, GADD45GIP1, GBP2, GIMAP2, GIMAP4, GIMAP5, GIMAP7, GLUD1, GMFG, GNG2, GPBP1, GPCPD1, GPR132, GPR171, GPRIN3, GPSM3, GSPT1, GSTK1, GTPBP1, HAPLN3, HCST, HECA, HERPUD2, HES1, HIPK1, HIVEP2, HLA-F, HMGN1, HNRNPA0, HNRNPUL1, ICAM2, ICAM3, ICOS, IDS, IKZF1, IL10RA, IL21R, IL27RA, IL2RA, IL2RG, IL4R, INPP4B, IRF1, ITGA4, ITGB7, ITK, ITM2A, IVNS1ABP, JAK1, JMJD1C, JOSD1, JUNB, JUND, KANSL1, KAT6A, KCNAB2, KDM6B, KDSR, KIF5B, KLF13, KLF3, KLF4, KLF6, KMT2E, KRAS, KRT23, LAT, LBH, LCK, LEF1, LEPROTL1, LIMD2, LMNA, LPXN, LRRFIP1, LSM3, LTB, LYAR, MAF, MAL, MBNL1, MBP, MCUB, MECP2, METTL15, METTL9, MFNG, MGAT2, MGAT4A, MGP, MRPL41, MT1E, MT1F, MTFP1, MTHFD2, MX1, MX2, MYL12B, MYO1F, MYO1G, MZT2A, MZT2B, NAMPT, NAP1L1, NBL1, NDFIP1, NELL2, NFATC1, NFKB1, NIBAN1, NICOL1, NKTR, NOSIP, NPDC1, NSD3, NSMCE3, NUP210, NUP50, OASL, OCIAD2, ODF2L, ORAI1, P2RY10, P2RY8, PAG1, PAGE4, PARP8, PBX4, PBXIP1, PCED1B, PCGF5, PCSK7, PDCD1, PDE4B, PDE4D, PGAP1, PHF1, PHF20, PHF20L1, PHLDB3, PIK3IP1, PIK3R1, PIM1, PIM3, PIP4K2A, PLAAT4, PLK3, PNRC1, PPP1CC, PPP1R16B, PPP1R2, PPP2CA, PPP2R5C, PRDM1, PRKCH, PRKX, PRNP, PRPF38B, PRR7, PRXL2C, PTGER2, PTGER4, PTPN1, PTPN22, PTPN4, PTPN7, PTPRC, R3HDM4, RAB22A, RALGAPA1, RANBP2, RAP1A, RAP1B, RAPGEF6, RASGRP1, RASGRP2, RASSF5, RBL2, RBM14, RBM38, RBX1, RCAN3, RELA, RELB, REX1BD, RFTN1, RGS1, RHBDD2, RHOF, RHOG, RHOH, RILPL2, RIPOR2, RNASET2, RNF125, RNF139, RNF145, RNF149, RNF166, RNF168, RNF19A, RNF213, RORA, RSBN1, RUNX3, S1PR1, S1PR4, SAMHD1, SAMSN1, SATB1, SC5D, SCAND1, SELENOH, SELENOK, SELPLG, SEM1, SEMA4D, SEPTIN1, SERF2, SERP1, SF1, SH2D1A, SH2D2A, SHFL, SIRAL2, SKAP1, SKIL, SLC2A3, SLC38A1, SLC39A8, SLC7A5, SLCO3A1, SLFN5, SMAP2, SMCHD1, SNRNP200, SOCS1, SORL1, SP140, SPN, SPOCK2, SRGN, SS18L2, SSBP4, STARD7, STAT1, STAT3, STAT4, STING1, STK10, STK17B, STK4, STT3B, SUPT3H, SVIP, SYAP1, SYNE2, SYNJ2, SYTL1, SYTL3, TAB2, TAF4B, TAP1, TAPBP, TARS3, TBC1D10C, TBCC, TC2N, TCF7, TENT5C, TERF2IP, TESPA1, TGFB1, TIGIT, TIPARP, TLE5, TMEM123, TMEM154, TMEM160, TMEM63A, TMF1, TMSB10, TNFAIP3, TNFRSF14, TNFRSF18, TNFRSF1B, TNFRSF25, TNFRSF4, TNRC6B, TOB1, TOMM7, TPM3, TRABD, TRADD, TRAF3IP3, TRAPPC1, TRAT1, TRIM22, TSPYL2, TTC19, TTC39C, UBALD2, UBE2B, USP15, USP3, USP36, VIM, VPS37B, WAS, WDR37, WDR74, WIPF1, WTAP, ZAP70, ZBTB1, ZBTB35, ZC3H12D, ZFP36, ZNF276

Column: 42003_2023_4623_MOESM5_ESM.xlsx-Maternal_Naive_CD8_T_Cells-Gene
Caption: cell type against that gene’s average expression in all other cell types (Supplementary Data **2**)  Supplementary Data 2
Genes (625): A1BG, AAK1, ABLIM1, ABRACL, ACAP1, ACTG1, ADAR, ADD3, ADRM1, ADTRP, AKAP17A, AKIRIN1, ALG13, ANKRD12, ANKRD44, ANP32A, ANP32B, ANXA2R, ANXA5, AP1M1, AP3M2, APBA2, APRT, ARF1, ARF6, ARGLU1, ARHGAP15, ARHGAP4, ARHGAP45, ARHGAP9, ARHGEF1, ARID4B, ARID5A, ARIH1, ARL4C, ARL6IP4, ARMH1, ARPC3, ARPC5, ARRDC2, ATM, ATP1A1, ATP5F1A, ATP5F1C, ATP5F1D, ATP5IF1, ATP5MC1, ATP5MC3, ATP5MF, ATP5PF, BACH2, BAZ1A, BCL11B, BCL2, BCL7B, BEX2, BICDL1, BIN1, BIN2, BIRC2, BLVRB, BNIP3L, BRAF, BSG, BTG1, BUD31, C12orf75, C16orf54, C19orf53, C1QBP, C6orf62, C9orf78, CALM1, CALR, CAMK4, CAP1, CASP8, CAT, CBFB, CBLB, CCDC25, CCDC57, CCDC85B, CCND3, CCR7, CCSER2, CCT5, CD2, CD247, CD28, CD37, CD3E, CD3G, CD44, CD47, CD48, CD5, CD53, CD55, CD6, CD96, CDC14A, CDC42SE2, CDK17, CDK4, CELF2, CHCHD10, CHCHD2, CHD1, CHD2, CHD7, CHKA, CHRAC1, CIAO2B, CKS1B, CLEC2D, CLIC1, CLK1, CMPK1, CNOT6L, COPE, COX5B, COX6A1, COX6C, COX8A, COXFA4, CRTC3, CRYBG1, CSNK2B, CSRNP1, CYCS, CYFIP2, CYLD, CYTH1, CYTIP, DAD1, DAP3, DCTN3, DDX21, DDX3X, DDX5, DDX6, DEAF1, DEK, DENND2D, DENND4A, DGKA, DHX36, DOCK10, DPM2, DUT, EDF1, EEF1D, EEIG1, EID1, EIF1, EIF1AX, EIF2S3, EIF3A, EIF3D, EIF3F, EIF3M, EIF4A1, EIF4A3, EIF4B, ELF1, ELK4, ELOB, ELOVL5, ENY2, EOLA1, EPB41, ERH, ETS1, EVI2A, EVI2B, EVL, EXOSC6, FAM107B, FAM177A1, FAU, FBL, FBLN1, FCMR, FHIT, FKBP1A, FKBP5, FLT3LG, FNBP1, FNBP4, FOXP1, FUS, FXYD5, FYB1, FYN, G3BP2, GADD45GIP1, GAPDH, GCNT4, GHITM, GIMAP1, GIMAP2, GIMAP4, GIMAP5, GIMAP7, GMFG, GNG2, GPBP1, GPCPD1, GPR132, GPR171, GPR18, GPRIN3, GPSM3, GRAP2, GSPT1, GSTP1, GTF3A, GUK1, GYPC, H2AZ2, HAGH, HAPLN3, HBG2, HECTD1, HERPUD2, HINT1, HIPK1, HIVEP2, HLA-F, HMGB1, HNRNPA0, HNRNPA2B1, HNRNPAB, HNRNPM, HNRNPU, HNRNPUL1, HSP90AB1, HSP90B1, HSPA8, HSPE1, ICAM3, ICOS, IDS, IFI16, IKZF1, IL21R, IL27RA, IL2RG, IL4R, ILF3, ILK, IMP3, INPP4B, IPCEF1, ITGA4, ITGB1BP1, ITK, ITM2A, ITPKB, IVNS1ABP, JAK3, JMJD1C, JOSD1, JTB, JUND, KANSL1, KAT6A, KCNAB2, KHDRBS1, KLF13, KLF2, KLF3, KLRK1, KMT2E, KRAS, KRT10, KRTCAP2, KTN1, LAMTOR2, LAT, LBH, LCK, LEF1, LIME1, LINS1, LSM5, LY6E, LYPLA1, MAF1, MAL, MARCHF6, MBNL1, MBP, MCUB, MDH2, METTL9, MGAT4A, MLLT3, MRPL23, MRPL41, MRPL53, MRPL55, MSL3, MTDH, MTFP1, MTHFD2, MYO1G, MZT2A, NAA38, NANS, NAP1L1, NCK2, NCOA4, NDFIP1, NDUFA11, NDUFA13, NDUFA2, NDUFA3, NDUFAB1, NDUFAF8, NDUFB10, NDUFB11, NDUFB2, NDUFB4, NDUFB8, NDUFB9, NDUFC2, NELL2, NFATC1, NFKB2, NKTR, NLRC5, NOP56, NOSIP, NPM1, NSD3, NSMCE3, NUCLEOLIN, NUP210, NUP98, NXT1, OAZ1, OCIAD2, ODC1, ODF2L, ORAI1, OST4, OSTC, OXNAD1, P2RY10, P2RY8, P4HB, PASK, PBX4, PBXIP1, PCBP2, PCED1B, PCGF5, PCSK1N, PDAP1, PDCD2, PDCD4, PDCD5, PDE3B, PDE4B, PDE4D, PDHA1, PDIA6, PDK1, PFN1, PGAM1, PGAP1, PHB1, PHF1, PHF20, PHF20L1, PHLDB3, PIK3IP1, PIK3R1, PIM1, PIM3, PIP4K2A, PITPNC1, PKM, PLK3, PNPLA8, PNRC1, POLR2E, POLR2J, POLR3E, POMP, PPDPF, PPP1CA, PPP1CC, PPP1R2, PPP2CA, PPP4C, PRDX6, PRKCH, PRKX, PRMT1, PRMT2, PRPF38B, PRPS1, PRXL2C, PSIP1, PSMA2, PSMA3, PSMA4, PSMA6, PSMB1, PSMB2, PSMB3, PSMB6, PSMB8, PSMB9, PSMD4, PSMD7, PSMD8, PTGER2, PTGER4, PTMA, PTPN4, PTPRC, R3HDM4, RAB22A, RAB5IF, RAC1, RAC2, RALGAPA1, RANBP2, RAP1A, RAPGEF6, RASA2, RASA3, RASGRP1, RASGRP2, RBBP7, RBL2, RBM14, RBM17, RBM38, RBM39, RCAN3, RELB, RER1, REX1BD, RFTN1, RGS10, RHOA, RHOF, RHOH, RIC3, RIPOR2, RNASET2, RNF11, RNF125, RNF138, RNF145, RNF149, RNF168, RNPEPL1, RORA, RPL35, RPLP0, RPS10, RPS16, RPS26, RPS27L, RPS6KA5, RPSA, RSBN1, RSL24D1, RUNX3, S1PR1, S1PR4, SAMHD1, SAP18, SATB1, SC5D, SCAND1, SCML4, SEC11A, SELENOW, SELL, SELPLG, SEMA4D, SEPTIN1, SEPTIN6, SEPTIN7, SEPTIN9, SERINC5, SESN3, SF1, SF3B6, SFI1, SFPQ, SFXN1, SH2D1A, SH2D2A, SIGIRR, SIRAL2, SIRT7, SIVA1, SKAP1, SKIL, SLC1A5, SLC2A1, SLC30A7, SLC38A1, SLC7A6, SLFN5, SLIRP, SMAP2, SMCHD1, SNRNP70, SOCS1, SORL1, SPCS1, SPOCK2, SRI, SRP14, SRP9, SRSF6, SRSF8, SS18L2, SSBP1, ST3GAL1, STAT3, STAT4, STK17B, STK4, STMN3, STOM, STRAP, STT3B, STUB1, SUMO1, SUPT3H, SUPT4H1, SUSD3, SVIP, SYAP1, SYNJ2, SYTL3, TAF1D, TAF4B, TAP1, TBC1D10C, TC2N, TCF7, TERF2IP, TESPA1, TGFB1, TIMM13, TMA7, TMC8, TMED2, TMED9, TMEM106C, TMEM123, TMEM243, TMEM258, TMEM63A, TMEM71, TMF1, TNFAIP3, TNFRSF14, TNFRSF25, TNIP2, TNRC6B, TOMM22, TOMM7, TPI1, TRABD, TRABD2A, TRADD, TRAF3IP3, TRAT1, TRIM22, TRMT112, TSC22D3, TSHZ2, TSPAN32, TSPYL1, TSPYL2, TTC39C, TUBA1B, TUBB, TXK, TXNDC17, TXNL4A, UBA52, UBALD2, UBB, UBE2B, UBE2D2, UBE2D3, UBE2L3, UPP1, UQCR10, UQCRFS1, UQCRQ, UROD, USP15, USP3, USP36, VDAC2, VDAC3, VPS29, VPS37B, VPS51, WDR74, WDR82, WIPF1, WTAP, YBX1, YBX3, YPEL5, ZAP70, ZBTB35, ZNF10, ZNF101, ZPR1

Column: 42003_2023_4623_MOESM5_ESM.xlsx-Maternal_Natural_Killer_Cells-Gene
Caption: cell type against that gene’s average expression in all other cell types (Supplementary Data **2**)  Supplementary Data 2
Genes (639): AAK1, ABCB1, ABHD17A, ABHD17B, ABHD2, ABI3, ACAP1, ACTR2, ADA, ADAM10, ADAM8, ADAR, ADGRE5, AGO2, AGPAT4, AKAP13, AKAP17A, AKIRIN1, AKIRIN2, AKNA, ALG13, ALKBH5, AMD1, ANKRD11, ANKRD13D, ANKRD28, ANKRD44, AOAH, APBB1IP, APMAP, APOBEC3C, APOBEC3G, APOL6, ARAP2, AREG, ARF6, ARHGAP15, ARHGAP26, ARHGAP30, ARHGAP4, ARHGAP9, ARHGEF1, ARID4B, ARID5A, ARIH1, ARL4C, ARPC5L, ARPP19, ATG2A, ATP1B3, ATP2B4, ATP6V0C, ATP8A1, ATXN1, ATXN2L, ATXN7, AUTS2, B3GNT2, B3GNT7, BAG1, BAK1, BANP, BAZ1A, BBLN, BCL2A1, BCL2L11, BEST1, BHLHE40, BIN1, BIN2, BIRC2, BRAF, BRD2, BTN3A1, BTN3A2, BZW1, C16orf54, C1orf21, C9orf78, CASP3, CASP8, CBFB, CBLB, CCDC107, CCDC12, CCDC85B, CCDC88C, CCND2, CCND3, CCNH, CCNL1, CCNT1, CCSER2, CD160, CD247, CD300A, CD38, CD47, CD53, CD55, CD58, CD6, CD7, CD72, CD96, CDC42SE2, CDK13, CDK17, CDK2AP2, CDV3, CELF2, CEMIP2, CEP78, CFLAR, CHD1, CHD4, CHMP1B, CHRAC1, CHST11, CHST12, CHST2, CKS2, CLK1, CMC2, CMPK1, CNOT2, CNOT6L, CRELD2, CRTAM, CRY1, CSNK1D, CSNK1G2, CSRNP1, CTDP1, CTPS1, CTSW, CXCR3, CYLD, CYP51A1, CYTH1, CYTIP, DAZAP2, DBF4, DDIT4, DDX3X, DDX5, DDX6, DEF6, DENND3, DENND4A, DGKZ, DHX36, DIAPH1, DIP2A, DNAJC1, DNTTIP2, DOK2, DR1, DUSP10, DUSP2, DUSP5, DYNC1H1, EBP, EFHD2, EGR2, EIF4A3, EIF5, ELF1, ELL2, EMB, EMD, ENC1, ENSA, EPC1, ERN1, ERO1B, ETS1, EVI2A, EVI2B, EVL, EXOSC6, FAM107B, FAM133B, FAM13B, FAM177A1, FAM43A, FASLG, FBXO11, FBXO34, FCMR, FCRL6, FGFBP2, FGFR1OP2, FGR, FKBP11, FMNL1, FNBP1, FNIP1, FOSL2, FOXN3, FOXO3, FYN, G3BP2, GABPB1, GADD45B, GBP4, GCH1, GFOD1, GK5, GLCCI1, GLS, GLUD1, GNA13, GNG2, GNLY, GNPTAB, GPBP1, GPR137B, GPR65, GPSM3, GRK2, GSPT1, GTF3C1, GTPBP1, GZMM, H2AX, H3-3B, HAVCR2, HELZ2, HERPUD2, HGSNAT, HIPK1, HIPK2, HLA-F, HNRNPA0, HNRNPUL1, HOPX, HSH2D, HSPA1B, HSPA5, ICAM3, IDI1, IDS, IER2, IFITM1, IFITM2, IFRD1, IGF2R, IGFLR1, IKZF1, IKZF3, IL10RA, IL12RB1, IL21R, IL27RA, IL2RB, IL4R, ILKAP, INPP5D, INTS6, IQGAP1, IRAG2, IRF9, ISCA1, ISG15, ITGA4, ITGAL, ITGAM, ITGAX, ITGB7, ITK, ITM2A, ITPRIP, ITSN2, IVNS1ABP, JADE1, JAK1, JAK3, JARID2, JMJD6, JOSD1, JUND, KANSL1, KCNAB2, KDM2B, KDM5B, KDM6B, KIR2DL1, KIR2DL3, KLF13, KLHDC4, KLRC1, KLRC3, KLRF1, KLRG1, KMT2E, KPNA2, KRT81, KRT86, LAIR2, LASP1, LAT, LAT2, LBH, LDLRAD4, LFNG, LITAF, LMNB1, LPXN, LYN, MACF1, MAF1, MAFF, MAP1LC3A, MAP1LC3B, MAP2K3, MAP3K8, MAP7D1, MAPK1, MAPKAPK2, MAPRE2, MATK, MAZ, MBNL1, MBP, MCTP2, MECP2, MEF2D, METRNL, METTL15, MEX3C, MGAT1, MGRN1, MIB2, MIDEAS, MIDN, MLLT6, MOB1A, MOB3A, MRPL41, MSL2, MSN, MTFP1, MTHFD2, MVD, MXD4, MYO1F, MYO1G, N4BP2L1, NARF, NBL1, NCKAP1L, NCOR1, NCR1, NCR3, NFATC2, NFKB1, NFKB2, NFKBIB, NHERF1, NIBAN1, NLRC5, NR4A2, NR4A3, NSMCE3, NXT1, OASL, ODF2L, OGA, OGT, ORAI1, OTUD4, OTULIN, OTULINL, P2RY8, PANK2, PARP8, PAXX, PCSK7, PDCD7, PDE4A, PDE4D, PDE7A, PHF1, PHF20, PHF20L1, PHLDA1, PIK3AP1, PIK3IP1, PIK3R1, PILRB, PIM1, PIM2, PIM3, PIP4K2A, PITHD1, PITPNC1, PLEKHA2, PLEKHO1, PMEPA1, PNISR, PNRC1, POLR2A, POLR2K, PPM1A, PPM1B, PPP1R16B, PPP1R2, PPP2CA, PPP2R5A, PPP2R5C, PPP3CA, PPP3CC, PPP3R1, PRDM1, PREX1, PRF1, PRKAA1, PRKACB, PRKAR2A, PRKCB, PRKCH, PRKD3, PRKX, PRMT9, PRPF38B, PRR7, PRXL2C, PSME4, PSTPIP1, PTGER4, PTK2B, PTPN2, PTPN22, PTPN4, PTPN7, PYHIN1, RAB22A, RAB27A, RAB29, RAB5IF, RAB8B, RALGAPA1, RALGDS, RALY, RANBP2, RAP2C, RARA, RASA2, RASA3, RASAL3, RASGRP1, RASSF1, RASSF5, RBM14, RBM38, RC3H1, REL, RELB, RFTN1, RGCC, RGS16, RHBDF2, RHOF, RHOG, RHOH, RIC8A, RICTOR, RIN3, RNF10, RNF115, RNF125, RNF138, RNF139, RNF145, RNF149, RNF166, RNF168, RNF19A, RNF213, RNPEPL1, ROCK1, RORA, RSRP1, RUNX3, S1PR4, S1PR5, SAFB2, SAMD3, SAMD9, SAMSN1, SASH3, SATB1, SCAF11, SCAND1, SDF4, SEC14L1, SELENOK, SELPLG, SEMA4D, SEPTIN1, SERTAD1, SF1, SH2D1B, SH2D2A, SH3GLB1, SH3KBP1, SHFL, SIGIRR, SIK3, SIPA1, SIRT2, SIRT7, SKAP1, SKI, SKIL, SLA2, SLC15A4, SLC16A3, SLC2A3, SLC38A1, SLC38A2, SLC7A5, SLTM, SMAD7, SMCHD1, SMG1, SOCS1, SORL1, SP140, SPATA13, SPATA2L, SPN, SPOCK2, SPON2, SPPL2A, SRSF5, SS18L2, ST3GAL5, ST6GALNAC6, STARD7, STAT3, STAT4, STAT5A, STK10, STK17B, STK4, STUB1, STX11, SUN2, SYAP1, SYNE1, SYNGR1, SYTL1, SYTL3, TACC1, TAMALIN, TAOK3, TAP2, TAPBP, TBC1D10C, TBX21, TCF7, TENT4B, TENT5C, TERF1, TERF2IP, TES, TGFB1, TIGIT, TIPARP, TLE4, TMC6, TMC8, TMEM120B, TMEM123, TMEM165, TMEM71, TMIGD2, TMX4, TNFRSF14, TNFRSF18, TNFRSF1B, TNFRSF4, TNFRSF9, TNFSF14, TNIP1, TNIP2, TOB2, TOPORS, TPST2, TRABD, TRAF1, TRAF3IP3, TRIM22, TSC22D3, TSEN54, TSPYL2, TTC38, TXK, UAP1, UBALD2, UBE2B, UBE2E3, UBE2F, UBE2S, UHMK1, UPP1, UQCRFS1, USP11, USP15, VAMP2, VPS13C, VPS37B, WAS, WHAMM, WIPF1, WTAP, XCL1, XCL2, YAF2, YPEL5, ZAP70, ZBP1, ZBTB1, ZBTB16, ZBTB35, ZBTB7A, ZC3H12A, ZC3H18, ZEB2, ZFP36, ZNF207, ZNF276, ZNF335, ZNF410, ZNF600, ZNF655, ZNF800
